Paper: PMC8790538
Source: Rummagene, which extracts columns of genes from supplementary tables. Genes are given as human symbols even where the study used another organism, and not in the table's order.

Column: fgene-12-768130.nxml--Genes
Caption: to the DMSO control, wherein the methylation percentage was much higher (Figure 6B and **Table 4**)  Percentage of CpG promoter methylation after chrysin treatment as compared to untreated control. The values are taken as mean of three experiments ±SD (p ≤ 0.05)APCBRCA1CDH1CDH13CDKN2ADAPK1FHITGSTP1MGMTMLH1PTENRARBRASSF1SOC51TIMP3VHLWIF1
Genes (15): USP21, AURKA, PRMT8, AURKC, DNMT3B, ESCO2, DNMT1, NSD2, DNMT3A, AURKB, EPB41L4B, ASH1L, USP22, SETD2, CIITA

Column: fgene-12-768130.nxml--Target_name
Genes (16): CDKN2A, BRCA1, DAPK1, RARB, CDH13, RASSF1, PTEN, WIF1, MGMT, FHIT, TIMP3, APC, MLH1, VHL, GSTP1, CDH1
